Paper: PMC8711246
Gene lists read by software from the paper's tables and supplementary files (Rummagene). Names were converted to human gene symbols, whatever the organism studied; row order is not kept.

Column: ijgm-14-10083.nxml--Unnamed_0
Caption: and multivariate Cox analyses, and K-M survival analysis was performed on the GEPIA website (**Table 2**)  Multivariate COX and K-M Survival AnalysisBARD1CDC25ACDC5LCETN2DCLRE1BELOAERCC5GADD45GPARP4RECQLRFC2RPA1RRM1TOP3BWEE1GTF2H2
Genes (6): ELOA PARP4 RECQL RPA1 RRM1 WEE1

Column: ijgm-14-10083.nxml--Gene
Genes (16): BARD1 CDC25A CDC5L CETN2 DCLRE1B ELOA ERCC5 GADD45G GTF2H2 PARP4 RECQL RFC2 RPA1 RRM1 TOP3B WEE1
